Source: Rummagene, which extracts columns of genes from supplementary tables. Genes are given as human symbols even where the study used another organism, and not in the table's order.

Genes (14): WNT2, PLS3, CTNND2, SFRP1, WNT1, NFATC2, ACTN4, NFATC1, GAPDH, RUNX2, FSCN1, SPP1, FZD3, ACTN1
Column: cells-13-01507.nxml-Table_2-Gene

Paper: PMC11394082
